Source: Rummagene, which extracts columns of genes from supplementary tables. Genes are given as human symbols even where the study used another organism, and not in the table's order.

Genes (9): APC, PAWR, PTEN, PTK2, SNAI1, SNAI2, TWIST1, ZEB1, ZEB2
Column: fgene-02-00058.nxml--Target_molecule
Caption: identified miRNAs regulating key proteins involved in invasion–metastasis programs can be found in Table **1**  Predicted/validated microRNAs targeting the expression of invasion/EMT related proteinsE-cadherinN-cadherinPar-3Par-4FAKSrcPTENAPCβ-CateninZEB1ZEB2SNAI1SNAI2TWIST1

Paper: PMC3268611
